Paper: PMC3984007
Source: Rummagene, which extracts columns of genes from supplementary tables. Genes are given as human symbols even where the study used another organism, and not in the table's order.

Column: v1.xml-TABLE_II-Nearest_gene
Genes (14): CHRNA5, GLS, ZNF804A, MMP16, CACNA1C, STT3A, SYNE1, TENM4, GABRB1, TCF4, NT5C2, CNNM2, ANK3, CCDC68

Column: v1.xml-TABLE_IV-Gene
Genes (7): TCF4, GLS, GABRB1, ANK3, TENM4, CNNM2, CACNA1C
